Paper: PMC9324935
Source: Rummagene, which extracts columns of genes from supplementary tables. Genes are given as human symbols even where the study used another organism, and not in the table's order.

Column: JCPE-49-622-s001.docx-0-Gene_name
Caption: using a sterilized marble. Further details on sample collection and processing are found in **Supplementary Material**  Appendix S1. Supporting information  Click here for additional data file
Genes (183): ACTR3C LYZ SMC1B KRT1 PGK1 CST1 PKM RETN CTSG CFL1 CORO1A PFN1 SH3BGRL3 C3 WT1 ACTBL2 HP CACNA1G GGPS1 MNDA S100A2 MAGI3 CSTB MSN BPI KCNC2 TF P3H1 MPO DST H1-2 MMP9 GIPC2 EMP2 ANXA1 YWHAQ TUBA4A PRDX5 SCRN2 FCGR3B COL15A1 H2AZ2 GUCA1B HBB KRT17 KRT10 HRG GPHN TTN TPM3 KLHL42 LCN2 STAB2 IVL ARHGDIB CHCHD4 DNAH1 ACTG1 PRH1 H2AC12 ANXA5 KRT8 DEFA1 ALB KRT19 AMY2B KRT5 HBA1 KRT77 LGI4 S100A11 ZNF580 VPS13D TIA1 FCGR1A KRT76 HPX KRT4 KRT9 MAP3K1 TLN1 KRT14 ANXA6 DEFB131A PCNA AGPS KRT7 ZNF221 CP CAP2 DNAH6 STOM PRDX1 NF2 KRT16 EZR EPCAM KANK1 BAHCC1 USP17L1 PGD CA1 SERPINB5 CST4 HSP90AA1 TASOR2 HSPA8 KDM3A CCNE2 ACTB ACTN4 APOA1 HSPB1 FGB ACTN1 EFCAB6 LDHA PLG PDE4DIP GSTP1 RPL14 GSN IGK FAM86B1 HNRNPC IGL ORM1 TALDO1 PGAM4 PRTN3 PPIA ARSF CCNI S100A12 CRNN LCP1 ORM2 PIP PKP4 JUP S100P ATP8B3 ZNF487 KRT13 NEB ELANE KRT15 ANKRD24 S100A9 MYO10 HPR ALDOA H2BC21 SFN AMY1A AFDN MUCL3 KRT6A KRT35 C4B PLP2 IL1RN MYH9 ALDOC KRT78 TPI1 YWHAZ KRT6B RGS7 YWHAB LTF KRT24 H1-5 VIM S100A8 CSF2RA P4HB FGA ABCA4 ANXA3 H2AX ENO1 GAPDH

Column: JCPE-49-622-s001.docx-1-Gene_name
Caption: using a sterilized marble. Further details on sample collection and processing are found in **Supplementary Material**  Appendix S1. Supporting information  Click here for additional data file
Genes (211): NOXA1 CST4 ACTN1 MIF ACTBL2 EMP2 TKT PNP HBB CASP14 KRT14 ALDOA FABP5 TCN1 FGB PTTG1 MCF2L TAF1C ENO1 ARSF SERPINB1 GAD2 DPP3 NAGA LPCAT4 HSPA8 ERO1A ANXA1 SPRR3 LPO PRH1 FGA PRTN3 TTN CLIC1 BPIFA2 DEFA1 B3GNT3 CST5 CALM2 TALDO1 EBAG9 GDI2 NEDD8 COPG2 S100A12 STATH CST3 LTF PXN UBQLN1 NUCB2 KRT16 CCDC86 KRT4 A2M KRT13 IL1RN AZU1 PYGL PRB3 WDR97 PSAP IGLL5 PIKFYVE STK36 GAPDHS H2BC21 NOL11 LCN2 YWHAB HBD WFDC2 DNMT3B PRDX5 IQGAP1 ACTR3C H3-3A RAP1B EPB41L1 C6orf58 CTSG SBSN SIMC1 RBM22 H2AZ2 POTEI VASP ARHGDIB MAB21L4 S100A8 CRNN TF CST1 ERICH6 PPIA LTA4H MPO GSTP1 SFN PGLYRP1 GRN CAT BPIFB1 DCUN1D4 SIGLEC10 BBS10 S100A11 WDFY4 MMP9 ACTG1 KRT2 S100A9 DSG2 DBI ORM2 AZGP1 YWHAE PKM YWHAZ RAVER1 ACTB PSMA5 IGK GC BPIFB2 PRB1 MUC5B RNASE2 HTN1 SLC44A2 CA1 P4HB AMY1A METTL26 MUC5AC ACBD3 PEBP1 CAP1 PGK1 APOA1 A2ML1 VCAN ADH7 MYH9 RAB3IL1 JCHAIN HPX ARHGEF5 HTN3 LCN1 KRT15 LYZ AHSG LDHB AMY2B PIGR AMZ2 PRH2 UBC PRDM2 CSTB SMR3B TLN1 WBP11 ALB PYCARD KRT1 MSN PIP CRISP3 ELANE HP LCP1 CA6 MON2 CNTNAP3B HBA1 S100A4 ALDH3A1 PRB2 DMBT1 PRB4 HBZ SPARCL1 MUC7 NUCB1 S100P GSN B2M KLK1 LDHA PTH1R ORM1 SERPINA1 KRT6A ZG16B AMY2A C3 STXBP4 ENTPD8 PFN1 CST2 CTSD TPI1 TGM3 VIM GPI KRT5 PGD AGT

Column: JCPE-49-622-s001.docx-2-Gene_name
Caption: using a sterilized marble. Further details on sample collection and processing are found in **Supplementary Material**  Appendix S1. Supporting information  Click here for additional data file
Genes (70): CRNN ALB FGA ARHGDIB S100A9 C3 P4HB ELANE CST1 PIP S100A11 LCN2 DEFA1 PPIA PRTN3 HPX CST4 TALDO1 ACTBL2 S100A8 HBA1 KRT14 PRDX5 TF SFN CSTB APOA1 CA1 GSN TPI1 LYZ TTN ACTG1 MMP9 HBB KRT15 TLN1 LTF KRT1 H2AZ2 IL1RN MPO HP YWHAZ EMP2 ANXA1 ORM2 PKM FGB PFN1 LCP1 KRT16 ARSF ALDOA ACTB ORM1 H2BC21 PGD IGK VIM S100P S100A12 MYH9 ENO1 PRH1 HSPA8 CTSG KRT4 GSTP1 ACTR3C
